Paper: PMC9065280
Source: Rummagene, which extracts columns of genes from supplementary tables. Genes are given as human symbols even where the study used another organism, and not in the table's order.

Column: fcell-10-862563.nxml--Targets
Caption: the critical role and clinical value of ncRNAs as prognostic biomarkers in gastrointestinal carcinoma (**Table 4**)  The clinical application of non-coding RNAs in gastrointestinal carcinomaCCRCGCCRCLARC
Genes (10): ARID4B, ATG12, CCAR1, DCLK1, FOXM1, MIF, PRRX1, RAD23B, SATB1, SOX4
